Paper: PMC10541857
Gene lists read by software from the paper's tables and supplementary files (Rummagene). Names were converted to human gene symbols, whatever the organism studied; row order is not kept.

Column: gaad033.nxml-Table_1-Unnamed_0
Genes (16): AREG, CLDN11, FGG, GPR50, IGFBP3, IGFBP5, LIF, MDFI, MEPE, MGAT5, NCS1, NGFR, PLAT, PTX3, RGS2, VGF
